Gene lists read by software from the paper's tables and supplementary files (Rummagene). Names were converted to human gene symbols, whatever the organism studied; row order is not kept.

Genes (137): ADCY4 AGBL3 AKIRIN2 ANKRD22 ANKRD36B ANKRD50 ANXA3 ARG1 BCL10 BCL2A1 BCL2L2-PABPN1 BEX1 BMX BTNL3 BTNL8 C1QC C8orf88 CASP5 CD177 CD19 CD72 CEACAM6 CFD CKAP4 CLEC4D CLEC4E CLEC5A CLIC3 CNTNAP3 COL5A3 CPD CPQ CT45A1 CXCL1 DAAM2 DDIT4L DEFA4 ECHDC3 EGR1 ERFE ERN1 F5 FCAR FCRL5 FFAR2 FGF13 FKBP5 FOLR3 FREM3 G0S2 GADL1 GAGE1 GAGE12B GALNT14 GPR84 GRB10 GYPA H4C4 H4C8 HECW2 HEPACAM2 HNRNPL HTRA1 ID3 IL18RAP IL1B IL1R1 INSC IRAK3 KCNJ15 LCN10 LECT2 LPAR4 LRG1 MAOA MBOAT2 MCEMP1 MLC1 MMP9 MPPED2 NFIL3 NME8 NOG NSG2 OLAH PAQR6 PFKFB3 PGLYRP1 PPFIBP1 PRDM1 PRL PRRG4 PTGS2 RC3H1 RPF1 RPL22L1 S100P SAMSN1 SEMG1 SERPINB2 SHOC1 SHOX SIPA1L2 SLC22A1 SLC22A4 SLC26A8 SLC2A14 SLC2A3 SLPI SPIB ST6GALNAC3 STK17B TCL1A TCN1 TGFBR3 THBS1 TIMM8A TLR5 TMEM272 TMEM88 TMT1B TNFAIP6 TNFRSF25 TPST1 TZMP1 UBE2S UBE3D VCAN VMA21 VSIG4 XRCC2 YOD1 ZNF404 ZNF415 ZNF439 ZNF566 ZNF608
Column: 10194_2026_2447_MOESM1_ESM.docx-0-Gene

Genes (50): ADM ADRA2B AREG BCL2A1 C19orf33 CCL3 CCL3L1 CCL3L3 CCL4 CCL4L1 CCL4L2 CD83 CLEC4E CMTM2 CXCL1 CXCL2 CXCL3 CXCL8 DUSP1 DUSP2 EGR1 EREG F3 FFAR2 FFAR3 GADD45B HBEGF ID1 IER3 IL1B IL1RN NAMPT NFKBIA OSR2 PHLDA2 PLAUR PPP1R15A PTGS2 PTX3 S100P SAT1 SLPI SNAI1 SOD2 SRGN TMEM52B TNF TNFAIP3 TNFAIP6 ZFP36
Column: 10194_2026_2447_MOESM1_ESM.docx-1-Gene_name

Paper: PMC13644064
